Gene lists read by software from the paper's tables and supplementary files (Rummagene). Names were converted to human gene symbols, whatever the organism studied; row order is not kept.

Genes (20): ABHD5, COL9A2, CYTH4, GDAP1, HIVEP3, HPSE, INSIG2, IVD, KLF6, KYNU, MDM2, OBSCN, PLD1, POT1, PPP1R14B, RNF146, SLC35B3, SMARCA4, TMC8, ZNF654
Column: 13148_2023_Article_1445.nxml--Gene
Caption: trait methylation (eQTM) analysis to identify CpGs associated with changes in gene expression. Table **4**  Top 25 eQTM lociPCGF1DDX27SF3B2DCTN1E2F4C6orf62CHD1RNF123KLHDC10BCRTDP2MLLT6DDX41RAB11BBTBD7U2AF2CLIP4FAM24BGIMAP2ITPKBPBX2MMP9UBR3KYNUDCTPP1

Genes (21): ACADSB, B4GALT7, BCR, CCDC142, CD40, CFL1, CSE1L, GIMAP7, IP6K1, ITPK1, ITPKB, KIAA0319, KLHDC10, KYNU, MATCAP1, METTL5, NOTCH4, PCARE, PCGF2, ZNF628, ZNF768
Column: 13148_2023_Article_1445.nxml--CpG_Gene

Genes (25): BCR, BTBD7, C6orf62, CHD1, CLIP4, DCTN1, DCTPP1, DDX27, DDX41, E2F4, FAM24B, GIMAP2, ITPKB, KLHDC10, KYNU, MLLT6, MMP9, PBX2, PCGF1, RAB11B, RNF123, SF3B2, TDP2, U2AF2, UBR3
Column: 13148_2023_Article_1445.nxml--Transcript_Gene

Paper: PMC9938585
